Paper: PMC10189495 (part 11 of 11)
Source: Rummagene, which extracts columns of genes from supplementary tables. Genes are given as human symbols even where the study used another organism, and not in the table's order.

Column: mmc7.xlsx-SYNGAP1_wk7-gene
Caption: at a median FDR of 8.2e-4 (Figures 2A, 2B, S2A, S2B; Tables S5 and **S6**)  Table S6. Genoppi analysis results for the 19 IP-MS experiments that passed QC, related to Figure 2
Genes (559): ABCA13 ACOT7 ACTA1 ACTB ACTBL2 ACTG1 ACTR2 ADD1 ADD2 ADD3 AGAP1 AGAP3 AKAP12 ALB ALDH18A1 ALDOA ANK1 ANK2 ANXA2 AP2A1 AP2A2 AP2B1 AP2M1 AP2S1 AP3B2 AP3D1 AP3M1 AP3S1 ARF1 ARGLU1 ARHGDIA ARPC1A ARPC2 ARPC3 ARVCF ATAT1 ATP1A3 ATP1B1 ATP2B1 ATP2B4 ATP5F1A ATP5F1B ATP5F1C ATP5PO ATP6AP1 ATP6V0A1 ATP6V0C ATP6V0D1 ATP6V1A ATP6V1B2 ATP6V1C1 ATP6V1D ATP6V1E1 ATP6V1F ATP6V1G1 ATP6V1G2 ATP6V1H BAIAP2 BASP1 BRSK1 BTBD2 C12orf57 CACNA2D1 CACNA2D2 CALM1 CALR CAMK2B CAMK2D CAMK2G CAMKV CAMSAP3 CAND1 CANX CAPZA1 CAPZA2 CAPZB CASK CASP14 CCT2 CCT4 CCT7 CCT8 CD59 CDC42 CDC5L CDH2 CENPV CEP170 CFL1 CFL2 CHD3 CHMP1A CHMP2A CHMP4B CKAP4 CKAP5 CKB CLASP1 CLASP2 CLTA CLTC CMAS CNTN1 CNTNAP1 CORO1C CORO2A CORO2B COTL1 CRABP1 CRBN CRIP2 CRMP1 CS CSNK1G1 CTNNA2 CTNNB1 CTNND1 CTNND2 CTTN CYFIP2 DBN1 DCD DCLK1 DCLK2 DCX DDX56 DLAT DLST DNM3 DPYSL2 DPYSL3 DPYSL4 DPYSL5 DSP DSTN DYNC1H1 DYNLL1 EDIL3 EEF2 EFHD2 EHD1 EHD3 EIF2S1 EIF2S2 EIF2S3 ELAVL2 ELAVL3 ELAVL4 ELOF1 ENAH ENO1 ENO2 EPB41 EPB41L1 EPB41L3 EPHA4 EPHA5 ERC1 FABP5 FAM171A2 FARP1 FARSA FASN FAU FBXO41 FGF13 FLG2 FLOT1 FLOT2 FMNL2 FSCN1 FTSJ3 FXR1 FXR2 FYN GAB2 GAP43 GAPDH GDI1 GDI2 GFRA1 GFRA2 GGA3 GNAI1 GNAI3 GNAL GNAO1 GNAQ GNAS GNAZ GNB1 GNB2 GNG2 GNL2 GNL3 GOLGA3 GPHN GPI GPRIN1 GRB2 GRN GSTP1 GTF2B GTPBP4 H1-0 H1-10 H1-3 H1-5 H2AC4 H2AX H2AZ1 H2BC15 H3-3A H4C1 HK1 HLA-A HNRNPA1 HNRNPH1 HNRNPH2 HNRNPK HNRNPM HP1BP3 HSBP1 HSP90AA1 HSP90AB1 HSP90B1 HSPA12A HSPA4 HSPA5 HSPA8 HSPA9 HSPB1 HSPD1 IDH1 IGF2BP1 IGF2BP2 IGF2BP3 IGFBP5 IGLL5 IGLON5 INA ISL1 ITM2C JUP KIDINS220 KIF2A KIF5C KPNB1 KRAS KRT1 KRT10 KRT14 KRT15 KRT16 KRT17 KRT19 KRT2 KRT222 KRT5 KRT6A KRT72 KRT77 KRT8 KRT9 L1CAM LDB1 LDHA LDHB LIN7C LRRC47 LRRC59 LSAMP LUC7L LUC7L2 LUC7L3 LY6H LYNX1 LYPD1 MAP1A MAP1B MAP1LC3A MAP1LC3B MAP2 MAP4 MAP4K4 MAP6 MAP7 MAP7D1 MAPRE2 MAPT MARCKS MARK1 MARK2 MARK3 MATR3 MCF2L2 MDH2 MDK MPG MPRIP MRPL14 MRPL15 MRPL16 MRPL22 MRPL33 MYH10 MYH9 MYL12B MYL6 MYO18A MYO1B MYO5A NAV1 NCAM1 NCAM2 NEFH NEFL NEFM NEGR1 NEMF NES NME1-NME2 NMT1 NOL12 NOP16 NRP1 NSF NSUN4 NTM NUMB NUMBL P2RX3 PAFAH1B1 PAFAH1B3 PAG1 PAICS PALM PARK7 PCBP1 PCDH18 PCDHA7 PCDHB10 PCDHGB4 PCDHGB6 PCMT1 PDHA1 PDHB PES1 PFKL PFKM PFKP PFN1 PFN2 PGAM2 PGAM5 PGK1 PHF6 PKM PLCD3 PLD3 PLEC PLPPR3 PLXNA4 POTEF POTEI PPFIBP1 PPIA PPIG PPP1CC PPP2R1A PRDX1 PRDX2 PRDX3 PRDX5 PRKACB PRKAR2A PRKAR2B PRPH PRPS1 PRSS1 PSMC4 PTN PYGB RAB10 RAB1A RAB2A RAB35 RAB3A RAB3B RAB3C RAB4B RAB6A RAB7A RABL6 RAC1 RALA RAN RAP1GDS1 RBFA RBM39 RCN2 RFTN1 RHOA RHOC RIMS2 RPL10 RPL10A RPL11 RPL12 RPL13 RPL14 RPL17 RPL18 RPL21 RPL22 RPL23 RPL23A RPL24 RPL26 RPL27A RPL28 RPL31 RPL32 RPL35 RPL36A RPL37A RPL38 RPL8 RPL9 RPLP0 RPS10 RPS11 RPS13 RPS14 RPS15 RPS15A RPS16 RPS17 RPS18 RPS19 RPS2 RPS20 RPS23 RPS24 RPS25 RPS26 RPS27A RPS28 RPS29 RPS3 RPS3A RPS4X RPS4Y1 RPS5 RPS6 RPS7 RPS8 RPS9 RPUSD3 RRP12 RTN4 RUFY3 RUVBL1 S100A9 SBSN SCAF4 SCYL2 SDCBP SEC16A SFRP1 SFXN3 SGPL1 SLC25A13 SLC25A3 SLC25A4 SLC25A5 SLC25A6 SLC4A10 SLC4A7 SLC4A8 SLIT1 SLX9 SNAP25 SNAP91 SNCG SON SPTAN1 SPTBN1 SPTBN2 SRCIN1 SREK1 SRP9 SRRM1 SRRM2 SRSF11 SSBP1 STOML2 STX1B STXBP1 SYN3 SYNGAP1 SYNM SYT1 SYT11 SYT2 SYT7 TBC1D10B TDRD6 TFAM THSD7A THY1 TLN2 TMA16 TMEFF1 TMEM132A TMOD2 TOP1 TPM1 TPM3 TPM4 TRIM2 TRIM21 TRIM3 TSPYL5 TSR1 TUBA1A TUBA4A TUBB TUBB1 TUBB2A TUBB2B TUBB3 TUBB4A TUBB4B TUFM TXN U2SURP UBA1 UCHL1 VASP VAT1 VCP VDAC2 VGF VIM VMA21 WBP11 WDR1 XKR4 XPR1 YWHAB YWHAE YWHAG YWHAH YWHAQ YWHAZ ZC2HC1A ZFHX3 ZNF593

Column: mmc7.xlsx-RIMS1_wk4_1-gene
Caption: at a median FDR of 8.2e-4 (Figures 2A, 2B, S2A, S2B; Tables S5 and **S6**)  Table S6. Genoppi analysis results for the 19 IP-MS experiments that passed QC, related to Figure 2
Genes (629): ABLIM1 ABLIM2 ABLIM3 ACOT7 ACTBL2 ACTC1 ACTG1 ACTN4 ACTR10 ACTR1A ACTR2 ACTR3 ADD1 ADD2 ADD3 AFAP1 AGAP1 ALB ALDOA ANK2 ANK3 ANXA2 AP2A1 AP2A2 AP2B1 AP2M1 AP3D1 APOD ARF1 ARGLU1 ARHGAP21 ARL8B ARMCX4 ARPC1A ARPC2 ARPC3 ARPC4 ARPC5 ARPC5L ATAD5 ATAT1 ATP1A2 ATP1A3 ATP1B1 ATP2B1 ATP5F1A ATP5F1B ATP5F1C ATP5F1D ATP5ME ATP5MG ATP5PO ATP6V0A1 ATP6V0D1 ATP6V1A ATP6V1B2 ATP6V1C1 ATP6V1D ATP6V1E1 ATP6V1G1 ATP6V1G2 ATP9A BASP1 BCKDHA BCKDHB BSCL2 BSN BTF3L4 C11orf98 C19orf53 CACNA2D1 CALM2 CALML3 CALR CAMK2B CAMK2D CAMK2G CAMKV CAPZA1 CAPZA2 CAPZB CASK CASP14 CCDC91 CCT2 CCT3 CCT4 CCT6A CCT7 CDC42 CDH2 CEP135 CEP170 CFL1 CHTOP CKAP4 CKB CLASP1 CLASP2 CLIP2 CLTA CLTC CLU CMAS CNNM2 CNTN1 CNTNAP1 COA4 CORO1C CORO2A CORO2B CRABP1 CRACD CRMP1 CS CTNNA2 CTNNB1 CTNND1 CTNND2 CTSD CTTN DAPK1 DBN1 DBT DCD DCLK1 DCTN1 DCTN2 DCX DDX17 DDX3X DDX41 DHX9 DLD DLST DMTN DPYSL2 DPYSL3 DPYSL4 DPYSL5 DSG1 DSP DST DSTN DYNC1H1 DYNLL1 DYNLL2 DZIP3 EDIL3 EEF1A2 EEF2 EFHD2 EHD1 EIF2S3 ELAVL1 ELAVL2 ELAVL3 ELAVL4 ELOC ENO1 ENO2 EPB41 EPB41L3 EPB41L5 EPHA5 ERC1 ERC2 ERH FARP1 FASN FAU FLG2 FLII FLOT1 FLOT2 FMN2 FMNL2 FMR1 FSCN1 FTSJ3 FXR1 FYN GABBR1 GABBR2 GAP43 GAPDH GDI1 GDI2 GFRA2 GNA11 GNAI1 GNAI2 GNAI3 GNAO1 GNAQ GNAS GNB1 GNB2 GNG2 GPI GPRIN1 GRAMD1A GRB2 GRIP1 GRN GRPEL1 GSN GSTP1 H1-0 H1-10 H1-3 H1-5 H2AC7 H2AZ1 H2BC15 H3-3A H4C1 HACD3 HK1 HNRNPA1 HNRNPA2B1 HNRNPA3 HNRNPAB HNRNPC HNRNPD HNRNPDL HNRNPH1 HNRNPH2 HNRNPH3 HNRNPK HNRNPL HNRNPM HNRNPR HNRNPU HSBP1 HSD17B10 HSD17B12 HSP90AA1 HSP90AB1 HSP90B1 HSPA12A HSPA1A HSPA4 HSPA5 HSPA8 HSPA9 HSPD1 HSPE1 HSPH1 IDH1 IGF2BP1 IGF2BP2 IGF2BP3 IGFBP5 ILF2 ILF3 INA IQSEC1 JAKMIP1 JAKMIP2 JAKMIP3 JUP KALRN KCTD12 KCTD16 KCTD8 KHDRBS1 KHDRBS3 KIDINS220 KIF21B KIF2A KIF5C KRT1 KRT10 KRT13 KRT14 KRT16 KRT17 KRT18 KRT19 KRT2 KRT222 KRT31 KRT36 KRT4 KRT5 KRT6B KRT6C KRT73 KRT77 KRT78 KRT8 KRT84 KRT9 L1CAM LACTB LDHA LDHB LIMA1 LIN7A LRRC59 LRRFIP2 LSAMP LUC7L2 LY6H MACF1 MAP1A MAP1B MAP1LC3A MAP2 MAP4 MAP4K4 MAP6 MAP7 MAP7D1 MAPK8IP1 MAPK8IP3 MAPRE3 MAPT MARK1 MARK2 MARK3 MATR3 MDH2 MDK MPRIP MRPL14 MRPL33 MTCL3 MYEF2 MYH10 MYH14 MYH9 MYL12A MYL6 MYL6B MYO18A MYO1B MYO1C MYO5A NACA NAV1 NCAM1 NEB NEFH NEFL NEFM NES NIFK NLGN2 NME1-NME2 NONO NOP16 NPM1 NTM NUCLEOLIN NVL P2RX3 PABPC1 PABPC4 PALM PALM2AKAP2 PCBP1 PCBP2 PCDHB8 PCDHGB2 PCDHGB6 PCLO PCMT1 PDIA3 PDZD11 PFN1 PFN2 PGD PGK1 PHB1 PHB2 PHLDB1 PIP PKM PLEC PLEKHA5 PLEKHA6 PLXNA4 PNN POTEF POTEI POTEJ PPFIA1 PPFIA2 PPFIA3 PPIA PPP1CA PPP1CB PPP1CC PPP1R12A PPP1R18 PPP1R9A PPP1R9B PPP2CA PPP2CB PPP2R1A PPP2R5C PPP2R5E PRDX1 PRDX2 PRDX5 PRICKLE2 PRKAR2A PRKRA PRP4K PRPF8 PRPH PRSS1 PSMD4 PTBP1 PTDSS1 PTN PTPRD RAB10 RAB14 RAB1A RAB2A RAB35 RAB3A RAB5C RAB6A RAB6B RAB6C RAB7A RAC1 RAI14 RALA RALY RAN RAPGEF4 RBBP6 RBM39 RBMX RBP1 RCN2 REEP1 REEP4 RHOC RHOG RIMS1 RIMS2 RIMS3 RP9 RPL10 RPL10A RPL11 RPL12 RPL13 RPL13A RPL14 RPL15 RPL17 RPL18 RPL18A RPL19 RPL21 RPL22 RPL23 RPL23A RPL24 RPL26 RPL26L1 RPL27 RPL27A RPL28 RPL29 RPL3 RPL30 RPL31 RPL32 RPL34 RPL35 RPL35A RPL36 RPL36AL RPL37A RPL38 RPL39 RPL4 RPL5 RPL6 RPL7 RPL7A RPL8 RPL9 RPLP0 RPLP1 RPLP2 RPS10 RPS11 RPS12 RPS13 RPS14 RPS15 RPS15A RPS16 RPS17 RPS18 RPS19 RPS2 RPS20 RPS23 RPS24 RPS25 RPS26 RPS27A RPS28 RPS29 RPS3 RPS3A RPS4X RPS4Y1 RPS5 RPS6 RPS7 RPS8 RPS9 RTN1 RTN4 RUFY3 S100A8 SAMD1 SBSN SCAI SDCBP SFRP1 SIPA1L2 SLC25A3 SLC25A5 SLC25A6 SLIT1 SLX9 SNAP25 SNCG SNRNP200 SNRPE SON SORBS1 SPATA31H1 SPECC1L SPTAN1 SPTBN1 SPTBN2 SPTBN4 SRC SRCIN1 SRP14 SRP9 SRRM2 SRSF3 ST13 STAU1 STAU2 STMN1 STXBP1 SUGP2 SV2A SVIL SYNCRIP SYNE2 SYNM SYT1 SYT11 TAGLN3 TANC2 TCOF1 TCP1 TFAM THY1 TLR7 TMA16 TMOD1 TMOD2 TMOD3 TNIK TOP1 TPM1 TPM3 TRA2B TRIM21 TRIM71 TSC1 TSR1 TTN TUBA1A TUBA1B TUBB TUBB2A TUBB2B TUBB3 TUBB4A TUBB4B TUFM TWF1 TXN UBA1 UCHL1 UNC13A UNC13B VANGL2 VAPA VAT1 VAT1L VDAC1 VDAC2 VDAC3 VGF VIM WBP11 WDR1 WDR47 XRCC6 YWHAB YWHAE YWHAG YWHAH YWHAQ YWHAZ ZC2HC1A ZCCHC17 ZNF189 ZNF300 ZNF593

Column: mmc7.xlsx-RIMS1_wk4_2-gene
Caption: at a median FDR of 8.2e-4 (Figures 2A, 2B, S2A, S2B; Tables S5 and **S6**)  Table S6. Genoppi analysis results for the 19 IP-MS experiments that passed QC, related to Figure 2
Genes (451): ACOT7 ACTA1 ACTB ACTG1 ACTR1A ADD1 ADD2 AFG3L2 AGAP1 ALB ALYREF ANK2 AP2A1 AP2A2 AP2B1 AP2M1 AP3B2 AP3D1 AP3M1 ARF1 ARF4 ARGLU1 ATAT1 ATP1A3 ATP5F1A ATP5F1B ATP5F1C ATP5PO ATP6V0A1 ATP6V0D1 ATP6V1A ATP6V1B2 ATP6V1D ATP6V1E1 ATP6V1G2 AURKAIP1 BANF1 BASP1 BSN C11orf98 CACNA2D1 CALM1 CAMK2B CAMK2D CAMK2G CAMKV CAMSAP3 CAPZA1 CAPZA2 CAPZB CARM1 CCDC91 CCT6A CCT7 CDC42BPB CDC5L CEP170 CFL1 CKAP4 CKB CLASP1 CLASP2 CLTA CLTB CLTC CMAS CNTN1 CNTNAP1 CORO2B CRABP1 CRMP1 CS CSNK2A1 CTNNB1 CTNND1 CTSD DBN1 DCD DCLK1 DCX DDX17 DDX5 DDX56 DES DHX15 DHX9 DPYSL2 DPYSL3 DPYSL4 DPYSL5 DSP DST DYNC1H1 DYNC1LI1 EDIL3 EIF2S1 EIF2S3 EIF4A2 EIF5A ELAVL2 ELAVL4 ENO1 EPB41 EPB41L1 EPB41L3 EPB41L5 EPRS1 ERC1 ERC2 ERH FARP1 FAU FBXO41 FGF13 FLG2 FMNL2 FMR1 FSCN1 FTSJ3 FYN GAP43 GAPDH GAPDHS GDI1 GDI2 GNAO1 GNAQ GNAS GNB2 GNG2 GNL2 GNL3 GRAMD1A GRB2 GRIP1 GTPBP4 H1-0 H1-10 H1-2 H1-4 H1-5 H2AC7 H2AX H2AZ1 H2BC15 H3-3A H4C1 HK1 HNRNPA0 HNRNPA1 HNRNPA2B1 HNRNPA3 HNRNPC HNRNPD HNRNPH1 HNRNPH3 HNRNPK HNRNPL HNRNPM HNRNPR HNRNPU HP1BP3 HSBP1 HSP90AA1 HSP90AB1 HSPA12A HSPA4L HSPA5 HSPA8 HSPA9 HSPD1 HSPE1 HYOU1 IARS1 IDH1 IGF2BP1 IGF2BP2 IGF2BP3 IGFBP5 ILF2 ILF3 INA IQSEC1 JAK1 JAKMIP1 JAKMIP2 JUP KALRN KCTD16 KCTD8 KHDRBS1 KHDRBS3 KIF2A KIF5C KPRP KRT8 L1CAM LARP1 LDHA LDHB LRRC59 MAP1A MAP1B MAP1LC3B MAP2 MAP4 MAP4K4 MAP6 MAP7 MAP7D1 MAPK8IP3 MAPRE2 MAPT MARCKS MARCKSL1 MARK1 MARK2 MARK3 MATR3 MDH2 MDK MIA3 MRPL14 MRPL15 MRPL16 MRPL22 MRPL33 MTCL3 MYCBP2 MYEF2 MYH10 MYH9 MYL12A MYL6 MYO5A NAT10 NAV1 NCAM1 NEFH NEFL NEFM NES NMT1 NOP16 NPM1 NUCLEOLIN OLA1 PABPC1 PAFAH1B3 PARK7 PCBP1 PCBP2 PCDHGB6 PCLO PCM1 PCMT1 PDIA3 PES1 PFN1 PFN2 PGK1 PHB1 PHB2 PHF6 PIP PKM PLBD2 PLD3 PLEC PLEKHA5 PLXNA4 PPFIA1 PPFIA2 PPIA PPP1CA PPP2CA PPP2R1A PPP2R2A PPP2R5E PRDX1 PRDX2 PRDX5 PRKAR2B PRP4K PRPH PSIP1 PSMD12 PTN PYGB RAB10 RAB14 RAB2A RAB3B RAB6A RAB7A RAB8A RABL6 RAC1 RALA RALY RAP1GDS1 RAPGEF4 RBFA RBIS RBM39 RBMX RHOB RHOC RHOQ RIMS1 RIMS2 RIMS3 RPL10 RPL10A RPL11 RPL12 RPL13 RPL14 RPL15 RPL17 RPL18A RPL19 RPL21 RPL22 RPL23 RPL23A RPL24 RPL26 RPL27A RPL28 RPL29 RPL3 RPL31 RPL32 RPL34 RPL35 RPL35A RPL36A RPL37A RPL38 RPL4 RPL6 RPL7 RPL7A RPL7L1 RPL8 RPL9 RPLP0 RPLP1 RPS10 RPS11 RPS13 RPS14 RPS15 RPS15A RPS16 RPS17 RPS18 RPS19 RPS2 RPS20 RPS23 RPS24 RPS25 RPS26 RPS27A RPS28 RPS29 RPS3 RPS3A RPS4X RPS4Y1 RPS5 RPS6 RPS7 RPS8 RPS9 RRP12 RSPO2 RUFY3 S100A9 SAFB SARM1 SCAI SELENOH SERPINB12 SF3B3 SFRP1 SFSWAP SLC25A5 SLX9 SNCG SNRNP200 SON SPECC1L SPTAN1 SPTBN1 SPTBN2 SRCIN1 SRP14 SRP9 SRPK2 SRRM1 SRRM2 STMN1 SYNM SYT1 TCOF1 TCP1 TFAM THSD7A TMA16 TMOD2 TMSB10 TMSB4X TOP1 TPM3 TRIM21 TRMT10C TSR1 TUBA1A TUBA1B TUBB TUBB2A TUBB2B TUBB3 TUBB4A TUFM TXN U2SURP UCHL1 UNC13A UNC13B VCP VDAC1 VDAC2 VDAC3 VGF VIM WBP11 WDR47 WWC3 YWHAB YWHAE YWHAG YWHAH YWHAQ YWHAZ ZC2HC1A ZCCHC17 ZNF593

Column: mmc7.xlsx-TCF4_wk1-gene
Caption: at a median FDR of 8.2e-4 (Figures 2A, 2B, S2A, S2B; Tables S5 and **S6**)  Table S6. Genoppi analysis results for the 19 IP-MS experiments that passed QC, related to Figure 2
Genes (442): AGK ALB ALDOA ALPL ALYREF ARF1 ARF4 ARG1 ARGLU1 ARMCX3 ASF1A ASF1B ATAD3A ATP5F1A ATP5F1B ATP5F1C ATP5PD ATP5PO ATXN7L2 ATXN7L3 AZGP1 BASP1 BCKDK BCLAF1 BLMH BTBD10 BUB3 C1QBP C4A CALM1 CALML5 CAPRIN1 CAT CBX3 CCDC137 CCDC59 CCDC8 CCDC86 CCDC88A CCN1 CCN2 CDC42 CDK17 CENPV CEP170 CEP85L CHD4 CHTOP CISD3 CIT CKB CNOT1 CNOT10 CNOT11 CNOT12 CNOT2 CNOT3 CNOT6 CNOT6L CNOT7 CNOT8 CNOT9 CNTN2 COL26A1 COX6C CRABP1 CRIPT CRMP1 CTSD CYB5R3 DACT3 DBT DCAF13 DCC DCLK1 DCX DDX1 DDX17 DDX18 DDX21 DDX28 DDX39B DDX3X DDX5 DDX56 DHX15 DHX30 DHX9 DIMT1 DLST DNAJC9 DNTTIP2 DPM1 DPYSL2 DPYSL3 DPYSL5 DUSP11 DYNLL1 ECM1 EDIL3 EEIG2 EFCAB14 EIF1AX EIF4A1 EIF4A3 EIF5A ELAVL2 ELAVL3 ENY2 EPB41L4B EPB41L5 EPRS1 ERH ERLIN1 ERLIN2 EWSR1 FABP5 FAF1 FARSA FARSB FASN FBL FCF1 FGFBP3 FHL1 FLOT1 FLOT2 FMR1 FTSJ3 FUOM FUS FXR1 FXR2 FYTTD1 G3BP2 GAPDH GATAD2A GATAD2B GGCT GNAI2 GNAI3 GNAO1 GNAS GNB1 GNB2 GNG2 GNL2 GNL3 GNL3L GPATCH2L GPC1 GPC2 GPC4 GPC6 GPRIN3 GSTP1 GTF2I GTPBP4 H1-0 H1-10 H1-2 H1-3 H1-5 H1-6 H2AC7 H2AX H2AZ1 H2BC15 H2BC3 H3-3A H3-7 H3C1 H3C15 H4C1 HADHA HDAC1 HDAC2 HMGB1 HP1BP3 HPX HSD17B12 HSP90B1 HSPA5 ID4 IFFO1 IGF2 IGF2BP1 IGF2BP2 IGF2BP3 IGFBP3 ILF2 ILF3 IMMT INA INPP5E KAT2A KAT2B KCNH2 KCTD20 KHDRBS1 KIF5A KIF5C KIF7 KLF12 KPRP KRAS LCN1 LDHB LIG3 LIN28A LLPH LRRC59 LSAMP LTV1 LUC7L2 LYN LZTS1 MACROH2A1 MAGED2 MAP1B MAP2 MAP3K20 MAP7 MAP7D1 MARCKS MARCKSL1 MARK3 MAST1 MAST2 MBD3 MDK MED19 MINAR1 MPG MTA1 MTA2 MTA3 MTCL2 MYEF2 NACA NAP1L1 NCBP2AS2 NCOA5 NDUFS4 NDUFS5 NEFH NEFL NEFM NES NEUROG2 NFKBIL1 NIFK NOLC1 NOM1 NONO NOP53 NPM1 NTPCR NUCLEOLIN NUSAP1 PABPC1 PABPC4 PARP1 PCMT1 PFN1 PHB1 PHB2 PHC2 PHGDH PIMREG PIP PKM PLCD3 POLDIP3 POM121 POU3F2 PPIA PPIG PPM1D PPM1E PPP1CA PRDX1 PRDX2 PRDX5 PRKCI PRKDC PRPF19 PRPH PRR11 PRR3 PSPC1 PTBP1 PTMS PTN PWP1 RAB10 RAB14 RAB1A RAB6A RAC1 RACK1 RALA RAN RAVER1 RBBP4 RBBP7 RBFA RBM12B RBM14 RBM28 RBM39 RBM6 RBMX RBMXL1 RCN2 RERE RHOC RIOX1 RNF220 RPS19BP1 RRP1 RRP12 RRP1B RRP36 RRP7A RRS1 RSL24D1 RTCB RUNX1T1 S100A9 SAFB SALL1 SALL2 SALL3 SBSN SDAD1 SEC13 SEC16A SELENOH SENP3 SERBP1 SERPINB12 SERPINH1 SESTD1 SF3B3 SFPQ SFRP1 SGF29 SH2B1 SINHCAF SLC25A11 SLC25A4 SLC25A5 SLC25A6 SLTM SLX9 SNRPB SNRPD1 SNRPD2 SNRPD3 SRP14 SRSF3 SRSF7 SSR4 SSRP1 STAU1 SUB1 SUPT16H SUPT20H SUPT3H SUPT7L TADA1 TADA2B TADA3 TAF10 TAF12 TAF15 TAF5L TAF6L TAF9 TAF9B TCF4 TCOF1 TF TGM3 THRAP3 TJP1 TMA16 TOP1 TOP2A TOP2B TP53INP2 TPI1 TRA2B TRIM28 TRIM71 TRMT112 TRRAP TUFM TXN U2AF1 UBA1 UCHL1 USP22 UTP11 UTP14A UTP3 VCAN VCP VCPIP1 VDAC1 VDAC2 WDR5 XRCC5 XRCC6 YBX1 YBX3 YES1 YWHAB YWHAE YWHAG YWHAH YWHAQ YWHAZ ZBTB10 ZBTB9 ZNF114 ZNF207 ZNF22 ZNF444 ZNF512 ZNF575 ZNF593 ZNF608 ZNF609 ZNF627 ZNF638 ZNF660 ZNF664 ZNF696 ZNF768 ZNF771

Column: mmc5.xlsx-WB_and_IP_antibodies-Unnamed_1
Caption: panel due to lack of detectable expression in iNs. See also Figure S1, Data **S4**  Table S4. Antibodies tested and used in this study, related to Figures 1, 2, and 4
Genes (64): ACTB AKAP11 APLP2 ARID3B C3 CACNA1C CACNB2 CACNB3 CAMK2D CHD4 CKB CNTNAP1 COPS2 COPS5 COPS7A COPS8 CSMD1 CTNND1 CUL3 DISP2 ELAVL2 ELAVL3 EPN2 ERLIN2 FXR1 GNAO1 GRIN2A HCN1 HCN4 HNRNPA2B1 IGF2BP1 IGF2BP2 IGF2BP3 INA ISL1 KIAA1549 LDB1 MAP7D1 MARK3 MEF2C MSI2 NEGR1 NSG1 PARP1 PCDHA2 PCDHB5 PCM1 PDE4B PLEKHO1 PTPRF PYGB RALY RIMS1 RUNX1T1 SATB2 SEMA4C SF3B1 SRPK2 SYNGAP1 TCF4 TMCC2 XRCC5 XRCC6 ZNF804A

Column: mmc15.xlsx-Table_S14-Unnamed_1
Caption: also contains drug targets that can be explored in follow-up studies (Figure S11 and **Table S14**)  Table S14. Drug targets in the HCN1 network, related to Figure 2
Genes (29): ABAT ABCA1 ALK ATP1A1 BTK CACNA1E CACNB1 CACNB3 CHRNA3 CHRNB4 EPHA3 EPHB1 GABRA3 HCN4 IL6ST JAK1 MAPK8 P2RX3 PARP1 PRKACA PSMC4 RET RYR3 SCN2A SCN3A SCN8A SCN9A TGFBR1 TSG101

Column: mmc8.xlsx-Overview-Unnamed_1
Caption: novel [gray; distribution shown in lower right pie chart]. See also Figures S2 and **S7**  Table S7. Summary of interactions tested in forward or reverse IP-WB experiments, related to Figure 2
Genes (47): AKAP11 APLP2 ARID3B C3 CACNB3 CAMK2D CHD4 CKB CNTNAP1 COPS2 COPS5 CTNND1 ELAVL2 ELAVL3 EPN2 FMR1 FXR1 GABBR2 GNAO1 HCN4 HNRNPA2B1 IGF2BP1 IGF2BP2 IGF2BP3 INA ISL1 KIAA1549 LDB1 MARK3 MEF2C MSI2 NEGR1 NSG1 PARP1 PCDHA2 PCDHB5 PCM1 PDE4B PYGB RALY RUNX1T1 SEMA4C SF3B1 SRPK2 SYNGAP1 XRCC5 XRCC6

Column: mmc8.xlsx-Forward_IPs-Interactor
Caption: novel [gray; distribution shown in lower right pie chart]. See also Figures S2 and **S7**  Table S7. Summary of interactions tested in forward or reverse IP-WB experiments, related to Figure 2
Genes (39): AKAP11 APLP2 ARID3B C3 CACNB3 CAMK2D CHD4 CKB CNTNAP1 COPS2 COPS5 COPS7A COPS8 ELAVL2 ERLIN2 FXR1 GNAO1 HCN4 HNRNPA2B1 IGF2BP1 IGF2BP2 IGF2BP3 INA ISL1 LDB1 MARK3 MEF2C NSG1 PARP1 PCDHB5 PCM1 PYGB RALY RUNX1T1 SEMA4C SRPK2 SYNGAP1 XRCC5 XRCC6

Column: mmc8.xlsx-Reverse_IPs-Bait
Caption: novel [gray; distribution shown in lower right pie chart]. See also Figures S2 and **S7**  Table S7. Summary of interactions tested in forward or reverse IP-WB experiments, related to Figure 2
Genes (18): AKAP11 CKB ELAVL3 EPN2 HCN4 HNRNPA2B1 INA KIAA1549 LDB1 MARK3 MEF2C MSI2 NEGR1 PCDHA2 PDE4B SEMA4C SF3B1 SRPK2
